Source: Rummagene, which extracts columns of genes from supplementary tables. Genes are given as human symbols even where the study used another organism, and not in the table's order.

Genes (5): ANG, ART4, DDX21, GPR83, MAL
Column: 12862_2015_280_MOESM9_ESM.xlsx-C_hircus-Breed

Paper: PMC4351680
